Paper: PMC6220985
Gene lists read by software from the paper's tables and supplementary files (Rummagene). Names were converted to human gene symbols, whatever the organism studied; row order is not kept.

Column: JCP-234-414-s002.docx-0-Genes
Caption: Table S1. Primer information  Click here for additional data file
Genes (14): ACP5, B2M, BNIP3L, CA2, CCL2, CCL5, CDC73, CDKN1A, CTSK, DCSTAMP, GAPDH, HMBS, ITGB3, MMP9
